Paper: PMC4856079
Gene lists read by software from the paper's tables and supplementary files (Rummagene). Names were converted to human gene symbols, whatever the organism studied; row order is not kept.

Column: supp_g3.116.028498_FileS1.xls-miRDB_gga-miR-103-3p_targets-Unnamed_4
Caption: Supplemental Material
Genes (283): ABHD10, ABHD12, ABI2, ACAA1, AGFG1, AGO1, AGO4, ANKIB1, ANKRD13C, ANKRD40, ANKS6, AP1G1, AP3S1, APBA1, ARHGAP5, ARMC1, ARV1, ASPG, ATAD1, ATG4C, ATP13A3, ATP6V1A, BARD1, BCL2L13, BPNT2, BSDC1, BTBD7, BUB1B, C2CD2, CACNA2D1, CASK, CC2D1B, CCNE1, CCR7, CCSER2, CDADC1, CERK, CH25H, CHCHD3, CHD1, CHIC1, CHST11, CHST15, CLDND1, CLN8, CLOCK, CMTM7, COBLL1, CPE, CPEB3, CPNE3, CREB1, CREBL2, CRKL, CRLF3, CSTF2, CYP46A1, DCAF12, DCK, DCTN3, DCUN1D4, DDC, DHDDS, DNAAF5, DNAJB4, DNAJC19, DOCK1, DPF3, DTX3L, DUS1L, DYNLT3, ECD, ENTREP1, ERCC4, ERI2, FERMT2, FGD3, FNBP1L, FOXN2, FRS3, FZD4, GABPB1, GALNT6, GBE1, GFM1, GINS3, GLB1, GMPPB, GNB1L, GOSR2, GPR137B, GPR149, GPR21, GRIFIN, GRPEL1, GSG1L, GULP1, HACD2, HDAC1, HDGFL3, HEATR6, HERC2, HS3ST4, IBA57, INSIG1, IPO8, IQSEC1, IVNS1ABP, KCNA2, KCNE4, KCTD2, KCTD9, KDM1A, KDM7A, KIF21A, KIF23, KLHL28, KPNA5, KTI12, LATS2, LGI2, LRP2, LRRC47, LTA4H, LYST, MAPK8, MBNL3, MCCC1, MCFD2, MOB1B, MOCS2, MRPL33, MTHFR, MTHFS, MTMR4, MTMR7, NAA50, NCOA3, NEDD9, NEIL3, NHLH1, NKRF, NOVA1, NR0B2, NSG1, NT5C2, NUDCD2, NUP35, P4HA1, PALLD, PARVG, PDHX, PDP2, PDS5A, PEPD, PHF13, PHRF1, PHYHIPL, PIK3R1, PIK3R6, PLCH1, PLEKHB2, PMPCA, PNISR, PON2, POT1, PPM1J, PPP4R3B, PPP6C, PRCC, PRKCE, PSME3, PTCD3, PTH, PTPRR, PWWP2A, RAB10, RAB11B, RAB3GAP2, RAB40B, RAB9B, RDH14, RFWD3, RGS2, RHPN2, RNF185, RNF38, RNFT1, RRAS2, RSPO3, RUFY3, SALL1, SARM1, SBNO2, SCAF11, SCG3, SCN2A, SCNN1A, SEC24C, SEMA6D, SENP8, SERPINF1, SINHCAF, SLAIN2, SLC15A4, SLC16A7, SLC20A2, SLC25A19, SLC35B2, SLC36A1, SLC38A12, SLC46A3, SLC9A7, SLC9B2, SMARCA1, SMARCB1, SNAP47, SNX16, SPATA2, SPEN, SRGAP1, SRM, SRP9, ST3GAL2, STARD4, STAU2, STBD1, STIL, SUPT3H, SURF4, SUV39H2, TANC1, TBC1D16, TDG, TFAM, TFDP2, TGFBR3, TIAM2, TIMM22, TIMP4, TINAG, TLK1, TM4SF1, TMEM106B, TMEM175, TMEM184B, TMEM43, TMEM47, TMEM62, TNRC6B, TOLLIP, TRIM23, TSLIG3B, TSPAN5, TSSC4, TUBE1, U2AF1, UBE4B, UBR3, UBXN7, USP14, USP15, USP3, USP42, USP54, VASH2, VAV3, VCAN, WASF3, WDSUB1, WIPF1, XPNPEP3, YWHAH, ZCCHC10, ZCCHC2, ZDHHC21, ZFP64, ZFPM2, ZIC1, ZNF292, ZNF385B, ZNRF2, ZRANB1

Column: supp_g3.116.028498_FileS1.xls-56_common_genes-Unnamed_1
Caption: Supplemental Material
Genes (56): AGFG1, AGO4, ANKIB1, APBA1, ARHGAP5, ARMC1, ATP13A3, BCL2L13, BTBD7, CACNA2D1, CASK, CCNE1, CHD1, CHST11, COBLL1, CPEB3, DCUN1D4, DUS1L, FNBP1L, HACD2, HERC2, KDM7A, KIF21A, LATS2, LRP2, MBNL3, MTMR4, NOVA1, PDS5A, PHYHIPL, PIK3R1, PNISR, PPP4R3B, PPP6C, PRKCE, RAB40B, RSPO3, SALL1, SCAF11, SCN2A, SINHCAF, SLAIN2, SRGAP1, TDG, TFDP2, TGFBR3, TLK1, TMEM47, TNRC6B, USP42, VAV3, VCAN, YWHAH, ZCCHC2, ZFPM2, ZNRF2
